Paper: PMC3123338
Source: Rummagene, which extracts columns of genes from supplementary tables. Genes are given as human symbols even where the study used another organism, and not in the table's order.

Column: pone.0021137.s002.xlsx-Sheet1-Unnamed_12
Caption: network. The top 100 genes from each method can be found in the supplemental **Dataset S2**  Top genes ranked by the three approaches on the PD dataset.(XLSX)  Click here for additional data file
Genes (94): ACP1, ADCY8, ALAS2, ALS2, APOE, AQP4, ARNT2, ATP5PD, BACE2, BAD, BAX, BCL2, BCL2L1, BEX3, CA2, CALD1, CAMK2G, CAMKK2, CASP1, CASP3, CASP6, CASP7, CASP8, CAT, CDC27, CDC34, CLTB, COX6C, CTSE, CUL4A, DHX15, DPYSL2, DUSP2, EP300, EPB41, FBXW7, FECH, GABARAPL1, GABARAPL2, GAD1, GLP1R, GRK4, GRM3, GYPA, HMBS, HMMR, HSD17B10, HTT, IQGAP2, ITPKA, LIG1, MAGOH, MAP2K3, MAPK8IP1, MAPT, MKNK2, MS4A1, MYO10, NEFH, NRXN2, PANK4, PAPOLA, PDE4A, PIM1, PLA2G7, PPOX, PRNP, PSEN1, PSEN2, PTPRZ1, RAD23A, RBX1, RPIA, RPL12, RPLP0, RPLP2, SEMA4G, SLC2A1, SOD1, SRSF10, STX1A, SYVN1, TANK, TAOK2, TFDP1, TFDP2, TFRC, THY1, TUBA1A, UBA1, UBE2G2, UBE2L3, UBE2L6, UROD
